Paper: PMC9261069
Gene lists read by software from the paper's tables and supplementary files (Rummagene). Names were converted to human gene symbols, whatever the organism studied; row order is not kept.

Column: 12863_2022_1063_MOESM2_ESM.xlsx-chemoresistance-ensembl_gene_id; 12863_2022_1063_MOESM2_ESM.xlsx-chemoresistance-gene_symbol
Caption: Additional file 2: Supplementary Table 2. The differentially expressed genes of tumor, stage, mRNAsi and chemoresistance
Genes (34): SPRR2A, IGF2, CLDN10, LCN1, DRD2, RBP4, ERVW-1, OTOF, PZP, ALB, GRM1, SVOP, MUC5AC, ADAD2, TKTL1, GLDC, KCNK15, BAAT, CETP, MROH5, FGGY, CLVS1, PPBP, CD8B2, PCDHGB4, KCNE1, FAM177B, SLIT1, FZD10, FDFT1, SLC24A2, CALCB, NRBP1, SCD
